Gene lists read by software from the paper's tables and supplementary files (Rummagene). Names were converted to human gene symbols, whatever the organism studied; row order is not kept.

Genes (587): LRATD2, ZNF18, PRPF3, THBS1, SECISBP2, TSPAN6, PM20D2, GLA, PROCR, NENF, MEAK7, IFT56, KDM2B, PDLIM5, SDK2, FRS3, FADS1, ITPR1, NDP, GAL, TRIM6, TBC1D31, HDAC2, TCTN1, ZNF106, GPAT3, FAM3B, LILRB3, FBXO16, MSN, HID1, IL1RN, BCL7A, MNMIP1, AKAP1, SMIM8, CYP7B1, ARHGEF6, TUG1, ADM, ANKRD29, UBXN7, INTS6L, ANP32B, H4C13, TCIRG1, F2RL1, YY1, HPS1, CCSAP, SOS2, CAPG, ZFP37, HDDC3, GPRIN1, SNX3, IL17RE, ZNF2, H3-3A, HYAL3, SNX21, MR1, ZFAND6, TLCD5, EIF4ENIF1, SP1, ZC3H14, SLC25A19, ENPEP, RCAN2, C19orf18, PSMB10, FOXD2, SMARCB1, PRKRIP1, CADPS2, MRAP2, IFT22, PHB1, NANOS1, HLA-DOB, TMEM169, RMND5B, EHMT2, ZNF766, PYGL, NXPH1, CDC42EP3, SIRPA, ISG20, WASF1, MICAL3, SOD3, SAPCD2, EREG, PASK, SLC67A2, PFKM, IL21R, FAM187B, PGAP4, PELO, ARFGEF2, CYP2A6, RAB2B, SOCS3, LCTL, CAMP, OR2B2, MAOA, NAGPA, GGCX, VIM, ACOX2, ZFHX4, MKRN3, ADCK1, CSTB, PSORS1C1, CARMIL1, LAMB3, CHD7, MCAM, FNDC3B, B3GALT4, STAG2, TOMM70, CCNT1, PHF21B, TRMT13, USP37, ABHD5, CYREN, SLC52A3, MAN1A1, KCNK15, BRAF, CXCL14, CD40, GPHN, OR51D1, DDX21, GPR101, MMP24, UQCRH, NDUFAF1, SAMM50, UBQLN4, MSL2, MICALL2, MMP7, PROS1, KIF26A, TEKT5, LBR, MGAT4A, OSBPL6, GLRX2, ACTR8, CTSV, TOX4, ACOT9, UPP1, FAH, SEZ6L, CBLN3, CTSB, UNC45A, SERPINB1, SMIM7, PRR27, UBE2G2, CACTIN, BCKDK, ATG9B, TMCC2, CYP2E1, PITPNB, ELK3, IQGAP1, LRRC8D, STC1, IL1R1, SPTLC3, RPL4, MARVELD2, RAD50, HRH1, ZDHHC22, PMFBP1, DMTF1, RPL22, PTGFRN, ZBTB6, NUTM2D, RBM12, BCL2L12, TRPV2, SUSD2, SIX2, PRNP, CAMKMT, MTRES1, ELP3, NR1I3, DNALI1, NYAP2, FDFT1, SHPRH, TEX10, GPKOW, BRD3, MPO, NFIA, XRCC6, PAMR1, CATSPER1, PLOD3, CCDC88C, KLHDC2, GADD45G, OR2V2, STK40, SPEG, HELB, AKT2, MGAT4B, CAMSAP3, MYCN, VPS26C, TMEM45A, XPO7, SF3A3, LYPD2, FSD1, C1QL4, SEC61A2, THSD1, SHD, SLC39A4, ZBTB22, PLD4, AIMP1, SPOCD1, EMC3, FAS, GOLM2, PIGT, CASP4, HTR2B, FAM20A, H2AJ, ZNF24, CRIP3, DHX16, CDON, AQP9, TNFAIP6, EVC, CHST7, SPACA1, HEMK1, SNRNP35, FTL, GZMM, EPDR1, NACC2, FCGR2B, SDC2, GCDH, ADGRE1, SOX4, OR11H12, JAML, HOXD3, TIPARP, PPTC7, SLC1A2, POU3F1, ALOX5AP, TET2, INF2, MYL9, NIBAN1, ZHX3, HUS1, ZPR1, SYNDIG1, PIERCE2, SLC38A5, TFIP11, OR4A5, CDHR1, OR1D5, FDPS, CMYA5, SINHCAF, KCNIP2, PBXIP1, PRELID3A, NPTN, CSTF2T, MTMR11, HSPB1, SLC26A4, PRR3, ZBTB14, HDGFL3, TMEM67, PAFAH1B3, RMDN3, SLC37A2, FUBP1, ERGIC1, MFSD1, COMT, TRIP4, SPATA18, RAB35, CBR3, BRSK2, NME8, FBXL7, TULP2, DNAAF2, SPP1, NFATC1, RBM4B, SGSH, P3H2, PTX3, TBC1D8B, BATF, ARVCF, SRPK1, CYP11A1, PLA2G15, FLRT1, ACTG2, EOLA2, SH3BP4, REP15, CEACAM8, BRMS1L, PUDP, MGP, MARCHF5, ZNF404, MYOF, SEC62, SIL1, CCHCR1, KLF13, MZT2A, GNG5, CCSER2, EMSY, SUV39H2, DIRAS3, EIF3G, TLK1, ITGB3, BORCS5, SLC35C1, HDGF, VPS13A, ZNF226, ZNF549, LRRC27, STXBP3, STPG1, EIF1, TNKS2, SPINK13, AOX1, RUFY1, DENND1C, ITSN1, MRPL15, CHD8, DDRGK1, PLEKHF2, FAM177A1, ZNF350, EPM2A, DDB1, TOX2, UGP2, RIMKLA, STH, HCN3, ZCCHC12, GLYCTK, NONO, ZHX1, LHFPL2, EVL, ANKRD13B, H3C1, STK17A, DNAAF4, MAMLD1, VENTX, KIAA0586, EPHX3, MAP2, HNRNPCL1, COL4A6, EIF2AK2, GRN, TMEM200A, SEMA6D, LIF, MYO10, RPL10L, MINDY2, RHOH, DYRK3, SPTBN2, VEGFB, TBP, DCSTAMP, SHC4, XPNPEP3, ACADS, FAM234A, DAZAP2, LCP2, TNFRSF1A, CDH17, ETNK2, TOB2, PDK3, NOX4, PATZ1, PCSK5, EIF3L, ABCB1, HNRNPA1, SEPTIN3, CPSF3, BTN2A2, AP1S3, ADD2, CDADC1, ADRA2B, TNFAIP8, CERS6, GAL3ST3, PLOD2, CYB5R2, HFE, SOCS4, IL3, KIAA0408, RAB43, CDYL2, SALL1, ATAD2B, GPD1L, IGFBP6, CSTA, HK2, RPP25, TNS1, CA2, EIF3D, ICAM3, MID1, CBR1, AP5S1, MS4A6E, NAT1, ITPKB, CA12, FAHD2B, TMEM147, PIP4P1, MATN4, NPPA, FAM3C, DUSP3, MAP3K8, EPB41L4B, GAS2L1, TTC5, POLRMT, PROCA1, EDRF1, SCN5A, GARNL3, PI3, ENDOG, PPP1R3A, RPL3, RFX7, CLDN12, CBX6, RAB42, HOGA1, OR4N4, MSL1, PTPN22, DHX58, CEMIP, JADE3, SLC38A3, ITGA3, ZNF34, ETFA, ADCY9, H3-4, TGFBR2, EPC2, HSF2, NT5E, PI4KA, SPRING1, KIF21B, CFD, CALHM2, ESS2, TLE1, SPIN3, NMRK1, MATN2, S1PR2, NR3C1, KCNG4, GABRB3, ZNF22, LPCAT1, EIF3J, ACP3, SUMF1, KCNK3, DPH3, FOLR3, RALGPS1, C8orf58, EDN3, SLC8A2, CRKL, PUM2, CYTIP, CAMK2D, PPP3CB, CHST6, PTGIR, KRTAP17-1, PLRG1, TBC1D32, YIPF1, SPHK2, B9D2, RIPPLY3, MLLT6, CUL3, KDM1A, USO1, WDR89, PARP1, CCNB1IP1, VAMP3, USP53, DRAM1, PDCD1, RETREG1, SRSF11, SLC35F6, EFHD2, COL4A2, ADAM8, PRRT3, ABHD18, SDHD, PCOLCE2, PPP2R5C, GLB1L3, CABIN1, OBP2A, SLC10A7, ASIC4, ZNF136, ANKIB1, HEBP1, TMEM248
Column: oncotarget-07-45764-s004.docx-0-HGNC_symbol
Caption: and subjected to pathway enrichment analysis. In total, 28 statistically significant pathways were identified (**Supplementary Table S3**)

Paper: PMC5216759
